Paper: PMC10317189
Gene lists read by software from the paper's tables and supplementary files (Rummagene). Names were converted to human gene symbols, whatever the organism studied; row order is not kept.

Column: eoad014.pdf-6-Meta-regressions_ID; eoad014_suppl_supplementary_table_s2.docx-0-Regression
Caption: similar meta-regression models to assess pooled prevalence on subgroups of interest (as detailed in **Supplementary Table 2**)  Click here for additional data file
Genes (10): F10, F9, F8, F12, F11, F7, F5, ATP5PF, F3, F2
